Paper: PMC9947026
Gene lists read by software from the paper's tables and supplementary files (Rummagene). Names were converted to human gene symbols, whatever the organism studied; row order is not kept.

Column: 262_2022_3280_MOESM1_ESM.docx-1-Gene_Name
Caption: Supplementary file1 (DOCX 2404 kb)
Genes (8): CD276, RELT, GAPDH, PDCD1, TNFSF14, ICOSLG, EDA2R, TNFRSF25
